Gene lists read by software from the paper's tables and supplementary files (Rummagene). Names were converted to human gene symbols, whatever the organism studied; row order is not kept.

Genes (19): FAU, HTR1E, PSMD1, RPS13, RPS15, RPS16, RPS17, RPS18, RPS19, RPS20, RPS21, RPS23, RPS24, RPS25, RPS26, RPS27, RPS28, RPS29, RPS5
Column: BJO-133-579-s002.docx-4-

Paper: PMC12884202
